Source: Rummagene, which extracts columns of genes from supplementary tables. Genes are given as human symbols even where the study used another organism, and not in the table's order.

Genes (1867): A1CF, AACS, AAMDC, AASDH, ABCA5, ABCB8, ABCC3, ABCC8, ABCC9, ABCD3, ABCD4, ABHD11, ABHD12, ABHD3, ABLIM1, ABLIM2, ABTB1, ACAD9, ACADM, ACCS, ACOT11, ACOT2, ACP1, ACP6, ACSF3, ACSL3, ACTN1, ACTN4, ACTR1B, ACTR3C, ACVR1, ADAM15, ADAM28, ADAMTS9, ADAR, ADCY1, ADGRG1, ADGRV1, ADH1C, ADK, ADSS2, ADTRP, AEBP2, AEN, AFF4, AGAP5, AGTRAP, AHCTF1, AHI1, AHRR, AIG1, AIRIM, AK5, AKAP11, AKAP8, AKIP1, AKR1A1, AKR1B10, ALDH2, ALDH3A2, ALG11, ALG8, ALKBH2, ALKBH3, ALS2CL, AMACR, AMPD3, AMPH, ANAPC13, ANKEF1, ANKH, ANKLE2, ANKRD36, ANKRD36B, ANKRD36C, ANKRD9, ANO1, ANTKMT, ANXA11, ANXA2, ANXA4, ANXA5, ANXA6, ANXA7, AOPEP, AP1G2, AP1M2, AP2A1, AP3S1, AP3S2, AP5Z1, APC, APIP, APLP2, APOBEC3F, APOL1, APP, APTX, ARFGAP3, ARHGAP12, ARHGEF10L, ARHGEF11, ARHGEF16, ARIH2, ARK2N, ARL14EP, ARL6IP4, ARMC2, ARMC6, ARMC7, ARSB, ARVCF, ASAH2B, ASNS, ASPH, ATG10, ATOSA, ATP10D, ATP2A3, ATP2C1, ATP5F1C, ATP5IF1, ATP5MC1, ATP5MK, ATP5PD, ATP5PF, ATP6V0A2, ATP6V0B, ATP6V0E2, ATPAF2, ATXN1, ATXN2L, ATXN3, AVPI1, B3GAT3, B4GALT4, B4GALT7, B9D2, BABAM1, BACC1, BAG6, BANF1, BANP, BAZ2B, BCCIP, BCKDHA, BCL2L1, BCL2L13, BCL7C, BCL9L, BCS1L, BDH1, BEND7, BEST3, BFAR, BID, BIVM, BKGD, BLOC1S2, BLZF1, BMERB1, BMP5, BOD1L1, BRD2, BRD7, BSPRY, BTBD7, BTF3L4, BTN2A2, BTN3A2, BZW1, C10orf143, C11orf24, C14orf119, C1GALT1, C1QTNF6, C1RL, C1orf174, C21orf58, C2orf76, C2orf92, C4orf33, C6, C6orf141, C6orf89, C9orf72, C9orf78, CA11, CA8, CAB39L, CALU, CAMTA1, CANX, CAP1, CAPN13, CASKIN2, CASP3, CASR, CAST, CATSPER2, CBLB, CBR4, CBS, CBY1, CC2D2A, CCDC107, CCDC122, CCDC125, CCDC198, CCDC32, CCDC50, CCDC66, CCDC68, CCDC74A, CCDC74B, CCDC88C, CCDC9, CCDC91, CCDC92, CCDC93, CCHCR1, CCNB1IP1, CCND3, CCPG1, CCT8, CD200, CD320, CD36, CD44, CD46, CD47, CD59, CDC123, CDC16, CDC26, CDC27, CDC42EP1, CDK11A, CDK14, CDK20, CDKL1, CDS2, CEBPG, CEBPZOS, CEL, CELA3A, CELA3B, CENATAC, CENPN, CENPQ, CEP20, CEP250, CEP57, CEP63, CEP83, CERKL, CERS4, CERS5, CES1, CFAP44, CFAP70, CFAP91, CFAP95, CFAP96, CFAP97, CFI, CFLAR, CFTR, CGGBP1, CGNL1, CHD4, CHD9, CHLSN, CHMP1A, CHSY1, CHURC1, CHURC1-FNTB, CIBAR1, CIMAP3, CIROZ, CIRSR, CLCN3, CLCN7, CLDN10, CLIC4, CLIP4, CLK4, CLMN, CLSTN1, CMC1, CMC2, CMTR1, CNBP, CNDP2, CNGA1, CNIH4, CNKSR3, CNOT7, CNOT8, CNOT9, COA1, COA6, COA8, COASY, COBLL1, COG5, COG6, COL15A1, COL6A3, COMMD2, COMMD4, COMMD6, COMT, COPB1, COPB2, COPE, COPS3, COX11, COX14, COX15, COX16, COX20, COX6C, CPEB3, CPLANE2, CPNE1, CPNE3, CPSF6, CRAT, CREB3L2, CRELD1, CRELD2, CRHR1, CRLF1, CRP, CRY1, CRYZ, CSGALNACT1, CSGALNACT2, CSPP1, CSRP2, CSTF3, CTBP1, CTBP2, CTBS, CTNNAL1, CTRB1, CTRB2, CTSA, CTSB, CTSC, CTSE, CTSH, CTTNBP2NL, CTU2, CUEDC2, CUL3, CWC25, CXADR, CYB561D1, CYB5R5, CYP2R1, CYP3A5, CYREN, CYRIB, D2HGDH, DAB2, DAP3, DAPK1, DAPK2, DARS1, DAXX, DBNL, DCBLD2, DCLRE1B, DCTD, DCTN4, DCUN1D4, DDHD2, DDR1, DDX11, DDX51, DDX60L, DECR2, DEF8, DEMA1, DENND2B, DENND2D, DENND3, DENND5A, DEPDC5, DERL1, DFFB, DGLUCY, DGUOK, DHRS1, DHRS12, DHRS4, DHRS4L2, DIABLO, DIDO1, DIS3L, DISP1, DLG1, DLG5, DMAC1, DMAC2, DMKN, DNAAF19, DNAAF2, DNAH5, DNAJA4, DNAJC12, DNAJC15, DNAJC21, DNAJC22, DNAJC24, DNALI1, DNMT1, DOCK1, DOCK7, DPEP1, DPH1, DPH3, DPP4, DPY19L1, DPY19L2, DPY19L3, DR1, DRAM2, DRC8, DRICH1, DROSHA, DST, DSTN, DTWD1, DUSP14, DXO, DYNC1I2, DYNC2I1, DYNC2I2, DYRK1A, DYRK4, DZANK1, DZIP3, EAPP, ECHDC2, ECI2, EEF1AKMT1, EEF1D, EEFSEC, EFCAB13, EFCAB14, EFHC1, EFNA1, EHF, EI24, EIF2A, EIF2AK2, EIF2AK4, EIF3C, EIF3E, EIF3G, EIF3M, EIF4E2, EIF4ENIF1, EIF4G3, EIF5, EIF6, ELAPOR1, ELAVL4, ELF2, ELFN2, ELMO2, ELMOD2, ELOC, ELOVL7, ELP1, ELP2, ELP3, EMC10, EML1, EML3, EML4, ENC1, ENDOV, ENGASE, ENOSF1, ENPP2, EOGT, EPS8L2, EPSTI1, ERAP1, ERAP2, ERBIN, ERC1, ERGIC3, ERICH1, ERICH5, ERLEC1, ERO1B, ERP27, ESYT1, ESYT2, ETAA1, ETFA, ETFDH, ETFRF1, ETNK1, ETS2, ETV6, EXOC2, EXOC7, EXOSC9, EXTL2, FAAP20, FAH, FAIM, FAM107A, FAM107B, FAM114A1, FAM114A2, FAM120AOS, FAM149B1, FAM161A, FAM204A, FAM221A, FAM228B, FAM3B, FAM89B, FANCL, FANK1, FARSB, FASTKD3, FBLIM1, FBXL4, FBXO38, FBXO42, FBXO7, FBXW7, FBXW8, FCGR2A, FDFT1, FDPS, FECH, FGGY, FIGNL1, FKBP5, FKBP7, FKRP, FKTN, FLNB, FLOT1, FLRT3, FLVCR1, FMNL2, FN3KRP, FNIP2, FOSL2, FOXA2, FPGT, FRA10AC1, FRAS1, FSTL1, FTCDNL1, FXR2, FXYD3, FYCO1, G6PC2, GAA, GABPB2, GALK2, GALNT8, GAPVD1, GAS2, GBA1, GBP3, GC, GCC2, GCFC2, GCKR, GCNT4, GEM, GGA3, GGCT, GGPS1, GGT1, GIPC1, GIPR, GLCE, GLMP, GLP1R, GLRA3, GLRB, GLT8D1, GLT8D2, GNAZ, GNE, GNPDA1, GNPDA2, GNPNAT1, GNPTAB, GOLGA3, GOLGA4, GOLGA5, GOLGA8A, GOLGA8N, GOLIM4, GOLT1B, GP2, GPATCH2L, GPATCH4, GPBP1, GPC6, GPCPD1, GPN1, GPR108, GPR142, GPR155, GRAMD1A, GRAMD2B, GSAP, GSKIP, GSTM1, GSTO1, GSTO2, GSTT1, GSTT2, GTF2A1, GTF2H1, GTF3A, GTF3C6, GTPBP10, GUCA1B, GUCY1A1, GUF1, H6PD, HACL2, HAGH, HAP1, HAPLN3, HAPSTR1, HAUS2, HAUS4, HBP1, HDAC2, HDAC3, HDDC2, HDHD3, HDHD5, HDLBP, HEATR1, HEATR5A, HELQ, HERPUD1, HIKESHI, HINT1, HIVEP2, HLA-A, HLA-B, HLA-C, HLA-DMA, HLA-DPA1, HLA-DPB1, HLA-DQB1, HLA-DRB1, HLA-DRB5, HLA-F, HLCS, HMGCR, HMGN4, HNRNPK, HNRNPL, HOMER2, HPCAL1, HPN, HPS1, HPS4, HSD17B12, HSD3B7, HSPA14, HSPBP1, ICA1, ICAM1, IDH3A, IDH3B, IFI16, IFI27, IFI27L1, IFI44, IFI44L, IFITM2, IFNAR2, IFRD1, IFT122, IFT46, IFT57, IFT88, IGHMBP2, IKZF5, IL17RA, IL17RB, IL17RC, IL1R1, IL24, IL32, IL6R, ILDR1, ILK, ILRUN, IMPA1, INAVA, INO80B, INPP1, INPP5B, INPP5E, INSIG1, INSYN1, INTS12, INTS4, INVS, IP6K2, IPO4, IQCB1, IRAK1BP1, IRF3, ISOC2, IST1, ITFG2, ITGA2, ITGA3, ITGAV, ITGB1BP1, ITM2C, ITPA, ITPR3, JMJD6, KANK2, KANK4, KANSL1, KANSL2, KARS1, KAT5, KBTBD3, KCNA6, KCNJ16, KCNK15, KCNK16, KCNMA1, KCNMB2, KDM4C, KDM5A, KHDC1, KHNYN, KIAA0040, KIAA0319, KIAA0586, KIAA1191, KIAA1671, KIF13A, KIF27, KIF3A, KLF3, KLF5, KLHDC4, KLHL17, KLHL18, KLHL23, KLHL24, KLHL36, KLHL5, KLHL9, KLKB1, KPNA1, KRT15, KRT23, KRT7, KRTCAP3, KTN1, LACC1, LAMA5, LAMB3, LAMC1, LAMTOR4, LAPTM4A, LARP1B, LATS1, LCLAT1, LCMT1, LDAF1, LENG8, LGALS8, LGALS9, LGMN, LIPA, LIPH, LITAF, LLGL2, LMBR1L, LMCD1, LMO1, LMO4, LMO7, LMTK1, LPP, LRP8, LRPPRC, LRRC23, LRRC27, LRRC36, LRRC61, LRRCC1, LRRFIP1, LRRFIP2, LRRN3, LSR, LTAP1, LTBR, LTF, LY6K, LY75, LY96, LYPD6B, LYPLAL1, LYRM1, LYRM4, M6PR, MADD, MAEA, MAN2C1, MAP1LC3A, MAP3K10, MAP3K7CL, MAP4K5, MAPK13, MAPKAPK2, MAPRE1, MAPRE2, MAPT, MARVELD2, MAST3, MAX, MCCC1, MCEE, MCM3AP, MCTP2, MDFIC, MDH1B, MDH2, ME3, MEAK7, MED15, MED17, MED24, MEGF8, MELTF, METAP1, METTL13, METTL2B, MFF, MFHAS1, MFN1, MFN2, MGAT1, MGRN1, MGST2, MGST3, MIA2, MICA, MIDEAS, MIOS, MIPOL1, MITD1, MKKS, MKNK1, MLF1, MLH3, MLIP, MLKL, MLST8, MLXIP, MLXIPL, MMAB, MMD, MMRN1, MMS19, MOK, MORN4, MPHOSPH8, MPHOSPH9, MPPE1, MPV17L, MPZL3, MRAS, MRE11, MREG, MRM2, MRNIP, MRPL11, MRPL14, MRPL18, MRPL2, MRPL21, MRPL24, MRPL3, MRPL32, MRPL36, MRPL37, MRPL40, MRPL43, MRPL47, MRPL55, MRPS10, MRPS18C, MRPS27, MRPS34, MRPS6, MS4A7, MT1G, MTA2, MTCL1, MTG1, MTHFR, MTHFS, MTHFSD, MTMR10, MTMR6, MTMR7, MTNAP1, MTRF1, MTRF1L, MTRR, MTUS1, MTX2, MUC1, MUC20, MVD, MVK, MVP, MX1, MX2, MYO10, MYO15B, MYO5B, MYOF, MZT2A, NAA38, NAA60, NAAA, NAB1, NADSYN1, NAE1, NAP1L1, NAP1L4, NAPB, NAPRT, NARF, NAT9, NAV2, NAXD, NBEAL2, NBN, NBPF3, NBR1, NCALD, NCMAP, NCOA2, NCOA7, NDRG4, NDUFA10, NDUFA12, NDUFA3, NDUFAF1, NDUFAF2, NDUFAF5, NDUFAF6, NDUFAF8, NDUFS5, NEDD4L, NEIL1, NEK3, NENF, NETO2, NEURL3, NFE2L2, NFKB1, NFYA, NGDN, NHERF2, NIN, NIPAL2, NIT1, NKX6-1, NMD3, NME1-NME2, NME2, NME4, NME7, NMRAL1, NMRK1, NNT, NOB1, NOD1, NOL10, NOM1, NOP16, NOSTRIN, NOXA1, NPC1, NPEPL1, NPHP3, NPNT, NQO1, NQO2, NR0B2, NR2C1, NR3C1, NR5A2, NRDE2, NRF1, NRG4, NRIP1, NRP1, NSA2, NSL1, NSUN2, NSUN4, NT5C2, NT5C3A, NT5C3B, NT5DC2, NTPCR, NUB1, NUCB2, NUDT14, NUDT2, NUDT9, NUMB, NUP42, NUP43, NUP50, NUP85, NUP88, NUP98, NUPR1, NUPR2, NVL, OAS1, OCIAD2, ODF2L, OGFOD3, OLFM1, OMA1, OPA1, OPTN, ORAI2, ORC4, OS9, OSBPL6, OSCP1, OSER1, OSGEP, P2RX4, P3H1, P3H4, P4HA2, PAAF1, PABPC1L, PACRGL, PACSIN2, PAK1, PALLD, PAM, PAPSS1, PAPSS2, PARD3, PARK7, PARL, PARP12, PARP14, PARP2, PARP4, PARP8, PARP9, PATJ, PAX6, PBX3, PCGF3, PCM1, PCMTD1, PCNT, PCNX4, PCYT1A, PDCD2, PDE9A, PDIA2, PDIK1L, PDLIM5, PDPR, PDX1, PDXDC1, PDZD8, PER3, PET117, PEX14, PEX7, PGAP3, PGAP6, PGCKA1, PHACTR2, PHACTR4, PHF11, PHLDB1, PHLDB2, PHLDB3, PHPT1, PHTF1, PHYH, PHYHD1, PI15, PIGF, PIGG, PIGN, PIGP, PIGQ, PIGV, PIGX, PIK3R4, PIKFYVE, PILRB, PIP4P2, PITRM1, PKIA, PLA2G4C, PLCB4, PLD2, PLD3, PLEC, PLEKHA1, PLEKHA8, PLEKHB2, PLEKHG3, PLEKHM1, PLEKHM2, PLGRKT, PLPPR1, PLS1, PLSCR1, PLXNB2, PMM2, PNKP, PNPLA8, POC5, PODXL, POFUT2, POGLUT1, POGZ, POLD2, POLD3, POLI, POLK, POLL, POLR1B, POLR1C, POLR1D, POM121, POM121C, POMT1, POMZP3, POP5, POSTN, POU2AF3, POU5F1, PPA2, PPFIA3, PPIA, PPIE, PPIG, PPIL2, PPIL3, PPIP5K2, PPM1A, PPP1R1C, PPP2R5A, PPP2R5E, PPP3CC, PPP4R3B, PPWD1, PRCC, PRDX6, PRELID3B, PREPL, PRIMPOL, PRKAB1, PRKAG1, PRKAR1B, PRKCD, PRKCE, PRKCSH, PRKD3, PRKG2, PRKRIP1, PROCR, PROSER2, PROSER3, PRPF18, PRPSAP2, PRUNE1, PSEN2, PSMA4, PSMC3IP, PSMD13, PSMD6, PSME2, PSMG1, PSMG4, PSORS1C1, PSPH, PTER, PTGR1, PTK2, PTP4A1, PTP4A3, PTPA, PTPN18, PTPRF, PTPRH, PTPRJ, PTPRN2, PTTG1IP, PUS3, PWP2, PXDC1, PXYLP1, PYROXD1, PYROXD2, QSOX2, QTRT2, R3HCC1L, RAB3GAP1, RABAC1, RABEP1, RABGEF1, RABGGTA, RABGGTB, RAD17, RAD52, RAF1, RAI1, RALB, RALGDS, RALYL, RANBP2, RANGAP1, RAP1A, RAPGEF1, RARS2, RASGRF1, RASGRP3, RASSF4, RASSF6, RBBP5, RBCK1, RBIS, RBM11, RBM12, RBM19, RBM23, RBM25, RBM27, RBM47, RBM6, RCBTB1, RCN1, RECK, REG3A, REG3G, REPIN1, RER1, RERG, RESF1, RFWD3, RFXANK, RGL1, RGL3, RGS14, RGS17, RHBDF2, RHOBTB3, RHOC, RIC3, RILPL1, RIMS2, RINT1, RIPK1, RMDN1, RNASEH2B, RNASET2, RND1, RNF111, RNF123, RNF144B, RNF149, RNF181, RNF31, RNF34, RNF6, RNH1, RNPEP, RPAIN, RPE, RPF2, RPGRIP1L, RPH3AL, RPL17, RPL7L1, RPL8, RPS10, RPS16, RPS21, RPS6KB2, RPS6KC1, RPS9, RRM2B, RRN3, RSPH1, RSPRY1, RSRC2, RSU1, RTBDN, RWDD3, SAMD3, SAMD4B, SAMD9L, SAR1B, SAT2, SAV1, SBK2, SCAMP3, SCAMP5, SCFD1, SCMH1, SCPEP1, SCRN3, SDCBP, SDCCAG8, SDHA, SDK1, SDR39U1, SEC13, SEC14L1, SEC16A, SEC22C, SEC23IP, SEC24D, SEC31B, SEC61G, SEH1L, SELENON, SENP6, SENP7, SERGEF, SERP1, SERPINB1, SERPINB6, SERPINB8, SERPINI2, SETD4, SETD9, SEZ6L, SEZ6L2, SFI1, SFT2D1, SFXN4, SGCE, SGMS1, SGSH, SGSM2, SGSM3, SH3BGR, SH3TC1, SH3YL1, SHISAL2B, SHLD1, SHLD3, SHMT1, SIPA1L2, SIRAL1, SIRAL2, SIRPA, SIRT5, SKP1, SLAIN2, SLC10A7, SLC12A7, SLC16A12, SLC16A9, SLC25A23, SLC25A24, SLC25A26, SLC25A32, SLC25A37, SLC25A39, SLC29A4, SLC2A11, SLC2A8, SLC35B3, SLC35F4, SLC35F5, SLC35G2, SLC37A1, SLC37A3, SLC38A1, SLC38A9, SLC39A1, SLC39A13, SLC39A14, SLC3A1, SLC41A1, SLC46A3, SLC66A3, SLC71A1, SLC7A2, SLC9D1, SLU7, SMAD3, SMAD5, SMAP2, SMARCA2, SMC2, SMC4, SMCO4, SMIM19, SMIM26, SMIM8, SMPD1, SMPDL3A, SMUG1, SNAP23, SNAP91, SNIP1, SNRPA1, SNRPB2, SNRPG, SNRPN, SNTG1, SNUPN, SNX11, SNX13, SNX16, SNX19, SP100, SP3, SPAG16, SPART, SPATA20, SPATA45, SPATA6L, SPATS2L, SPC25, SPECC1L, SPEG, SPIN1, SPINT1, SPRTN, SQSTM1, SRA1, SRBD1, SRCAP, SRP14, SRP54, SRP9, SS18, SS18L1, ST18, ST3GAL3, ST3GAL5, ST7L, ST8SIA3, STAMBP, STAP2, STARD13, STARD3, STARD3NL, STAT6, STAU1, STEAP3, STING1, STK33, STK36, STK4, STPG1, STRBP, STX17, STX2, STXBP2, STXBP4, STYXL1, SUMF1, SUMF2, SUN1, SUOX, SUPT5H, SUSD1, SUSD4, SV2A, SYNGR2, SYNRG, SYPL1, SYT13, SYT17, TACC1, TACC2, TADA2A, TAF11, TAF1C, TAF6, TAGLN, TAGLN3, TAMM41, TANGO2, TAP2, TAPBPL, TATDN1, TATDN3, TBC1D1, TBC1D14, TBC1D17, TBC1D23, TBC1D31, TBC1D4, TBC1D5, TBC1D7, TBC1D8, TBC1D9, TBCA, TBCE, TBCK, TBL1XR1, TBL2, TCAF1, TCEA3, TCF25, TCIRG1, TCOF1, TCTN2, TCTN3, TDRKH, TELO2, TENT2, TEP1, TES, TEX10, TEX9, TFIP11, TFPI, TGDS, THADA, THEM4, THEMIS2, THNSL1, THNSL2, THOC5, THRAP3, THRB, THUMPD3, TIMP3, TIPIN, TJP2, TLCD3A, TLK1, TLR5, TM2D1, TM2D2, TM2D3, TM9SF3, TMCO1, TMED10, TMED4, TMED5, TMEM106B, TMEM106C, TMEM116, TMEM119, TMEM120A, TMEM128, TMEM129, TMEM167A, TMEM175, TMEM176A, TMEM176B, TMEM177, TMEM179, TMEM18, TMEM216, TMEM230, TMEM25, TMEM254, TMEM255B, TMEM263, TMEM50B, TMEM61, TMEM63C, TMEM69, TMEM87B, TMEM91, TMEM98, TMOD3, TMPRSS4, TMTC3, TMTC4, TNFAIP2, TNFRSF1A, TNIK, TNKS2, TOGARAM2, TOM1L2, TOR1AIP1, TOR3A, TP53I13, TPD52L1, TPGS2, TPRA1, TPST1, TRAF1, TRAF3IP2, TRAP1, TRAPPC13, TRAPPC9, TRIM13, TRIM2, TRIM37, TRIM4, TRIM65, TRIM66, TRIP10, TRMT61B, TRPC4AP, TRPM4, TRPS1, TRPT1, TSEN15, TSGA10, TSPAN12, TSPAN15, TSTD3P, TTC12, TTC13, TTC19, TTC21A, TTC23, TTC3, TTC32, TTC38, TTC39B, TULP3, TUSC3, TVP23B, TVP23C-CDRT4, TXNL4A, TXNRD1, U2AF1L4, UAP1, UBAP2, UBC, UBE2D3, UBE2I, UBE3B, UBE4B, UBQLN1, UBR4, UBXN2B, UBXN4, UCHL1, UFD1, UFSP2, UGGT2, UGP2, UGT2B7, UGT8, ULK3, ULK4, UNC45A, UNC50, UPF3A, UQCC6, UQCR10, UQCRC2, UQCRH, UQCRQ, UROS, USP14, USP18, USP22, USP3, USP37, USP53, USP8, UTP6, VAMP3, VAMP5, VAMP8, VAPA, VARS2, VASP, VCAN, VCF1, VDR, VEGFB, VEZF1, VEZT, VIRMA, VLDLR, VMA12, VNN2, VOPP1, VPS28, VPS33A, VPS35L, VPS36, VPS39, VPS4B, VPS53, VWA5A, VWDE, WAC, WARS1, WARS2, WASF3, WASHC2C, WASHC3, WASHC4, WDFY2, WDR1, WDR25, WDR27, WDR37, WDR41, WDR91, WLS, WNT4, WSB1, WSCD2, WTAP, WWOX, WWP1, XKR8, XPNPEP3, XRCC4, XRRA1, YBEY, YEATS2, YEATS4, YIF1A, YIPF1, YWHAB, ZBED11, ZBTB1, ZBTB20, ZBTB25, ZBTB35, ZBTB38, ZC3H11A, ZCCHC8, ZCRB1, ZDHHC20, ZDHHC4, ZDHHC6, ZFAND1, ZFAND4, ZFP62, ZFTRAF1, ZFYVE19, ZFYVE27, ZMAT5, ZMPSTE24, ZMYM1, ZMYND12, ZNF117, ZNF138, ZNF140, ZNF141, ZNF142, ZNF146, ZNF160, ZNF180, ZNF19, ZNF195, ZNF211, ZNF232, ZNF234, ZNF25, ZNF254, ZNF26, ZNF260, ZNF266, ZNF268, ZNF277, ZNF283, ZNF286A, ZNF317, ZNF320, ZNF346, ZNF37A, ZNF410, ZNF415, ZNF419, ZNF428, ZNF429, ZNF431, ZNF451, ZNF454, ZNF468, ZNF480, ZNF493, ZNF506, ZNF512, ZNF518A, ZNF528, ZNF544, ZNF559, ZNF562, ZNF568, ZNF577, ZNF584, ZNF585B, ZNF587, ZNF587B, ZNF589, ZNF595, ZNF600, ZNF614, ZNF615, ZNF623, ZNF626, ZNF639, ZNF641, ZNF665, ZNF678, ZNF680, ZNF684, ZNF69, ZNF708, ZNF710, ZNF717, ZNF718, ZNF721, ZNF737, ZNF738, ZNF749, ZNF772, ZNF786, ZNF789, ZNF791, ZNF793, ZNF83, ZNF836, ZNF84, ZNF85, ZNF852, ZNF875, ZNG1A, ZNG1B, ZSCAN21, ZSCAN29, ZSCAN31, ZSWIM7
Column: 13059_2022_2757_MOESM3_ESM.xlsx-Supplementary_Table_2-Gene
Caption: RNA-seq and genotype data from 447 human pancreatic islet samples from four cohorts [11, 1**3**]  Additional file 3: Table S2. Significant lead sQTLs

Genes (21): ABCC8, CASR, CRY1, DPP4, DYRK1A, GIPR, GLP1R, HLA-B, ICA1, KCNK16, NKX6-1, NR0B2, NR3C1, PAM, PAX6, PDX1, PER3, PTPRN2, SLC7A2, THADA, WNT4
Column: 13059_2022_2757_MOESM4_ESM.xlsx-Sheet1-Gene
Caption: list of examples with known functions in islet function and diabetes (see Additional file **4**)  Additional file 4: Table S3. Examples of sGenes with known functions in islet biology or diabetes

Genes (37): ABCB11, ADCY5, AGMO, ARAP1, ARHGAP1, BABAM2, C2CD4A, CEP68, DGKB, DNAH10, DNLZ, EFCAB13, FOXA2, FOXN3, G6PC2, GCKR, GLP1R, GRB10, HMG20A, IGF2BP2, ITIH3, LMO1, MADD, MBNL1, NFX1, NOSTRIN, NUP160, OR4S1, RGS17, SMIM29, SNAPC4, SPC25, STEAP2, TMEM45A, TP53INP1, TRAIP, WARS1
Column: 13059_2022_2757_MOESM12_ESM.xlsx-Sheet1-Unnamed_2
Caption: 24 lacked information about likely effector transcripts in a recent large-scale islet eQTL analysis [**12**]  Additional file 12: Table S11. FG/FI loci with target genes nominated in this study and comparison with InsPIRE

Genes (12): CCDC92, G6PC2, GLP1R, GPN1, MBNL1, NT5DC2, PTPRJ, SLC39A13, SNAPC4, STEAP2, WARS1, ZNF664
Column: 13059_2022_2757_MOESM12_ESM.xlsx-Sheet1-Unnamed_10

Genes (13): CCDC92, G6PC2, GLP1R, GPN1, GRB10, MBNL1, NT5DC2, PTPRJ, SLC39A13, STARD10, STEAP2, WARS1, ZNF664
Column: 13059_2022_2757_MOESM12_ESM.xlsx-Sheet1-Unnamed_12

Genes (13): ADCY5, C2CD4B, CEP68, FOXN3, GPSM1, HMG20A, IGF2BP2, MADD, NFX1, RGS17, SLC2A1, STARD10, TMEM45A
Column: 13059_2022_2757_MOESM12_ESM.xlsx-Sheet1-Gene_expression_in_human_islets

Genes (7): ADCY5, C2CD4B, DGKB, GPSM1, MADD, STARD10, TMEM45A
Column: 13059_2022_2757_MOESM12_ESM.xlsx-Sheet1-Unnamed_15

Genes (7): ADCY5, GRB10, IGF2BP2, MADD, PDE8B, STARD10, WARS1
Column: 13059_2022_2757_MOESM12_ESM.xlsx-Sheet1-Other_eQTL_studies_in_human_islets

Genes (23): ADCY5, AP3S2, ARPIN-AP3S2, B3GALNT2, BDH2, C2CD4B, CAMK1D, CD101, CEP68, DEUP1, HAUS6, HMG20A, IGF2BP2, KLHL42, PLEKHA1, PTGFRN, RNF6, RPL8, SLC12A8, SMCO4, ST6GAL1, STARD10, UBE2E2
Column: 13059_2022_2757_MOESM8_ESM.xlsx-T2D-ColocalizingGene
Caption: should show high colocalization evidence (posterior probability of shared association between both phenotypes ≥ 0.**8**)  Additional file 8: Table S7. eQTL colocalizations with gwas-pw (T2D/FG/FI/T1D)

Genes (12): ADCY5, C2CD4B, FOXN3, GPSM1, HMG20A, IGF2BP2, MADD, NFX1, RGS17, SLC2A1, STARD10, TMEM45A
Column: 13059_2022_2757_MOESM8_ESM.xlsx-FG-ColocalizingGene

Genes (6): CTSH, FUT2, INPP5B, KANSL1, PLEKHM1, RASGRF1
Column: 13059_2022_2757_MOESM8_ESM.xlsx-T1D-ColocalizingGene

Genes (26): ADCY5, AP3S2, ARPIN-AP3S2, BDH2, BMP8A, C2CD4B, CAMK1D, CARD9, CD101, CDK2AP1, DGKB, DNLZ, FAM234A, HAUS6, HMG20A, KLHL42, PCBD1, RGS19, RNF6, SLC12A8, SMCO4, ST6GAL1, STARD10, UBE2E2, VSNL1, ZNF34
Column: 13059_2022_2757_MOESM10_ESM.xlsx-T2D-GeneSymbol; 13059_2022_2757_MOESM10_ESM.xlsx-T2D-Feature
Caption: risk, and 29 genes with eTWAS after multiple testing correction (Bonferroni p= 8.6 × **10**)  Additional file 10: Table S9. eTWAS (T2D, FG, FI, T1D)

Genes (8): ADCY5, C2CD4B, DGKB, GPSM1, MADD, STARD10, STEAP2, TMEM45A
Column: 13059_2022_2757_MOESM10_ESM.xlsx-FG-GeneSymbol; 13059_2022_2757_MOESM10_ESM.xlsx-FG-Feature
Caption: risk, and 29 genes with eTWAS after multiple testing correction (Bonferroni p= 8.6 × **10**)  Additional file 10: Table S9. eTWAS (T2D, FG, FI, T1D)

Genes (9): ADCY3, BTN2A2, CTSH, FUT2, INPP5B, MAMSTR, RASGRF1, RGS14, ST7L
Column: 13059_2022_2757_MOESM10_ESM.xlsx-T1D-GeneSymbol; 13059_2022_2757_MOESM10_ESM.xlsx-T1D-Feature
Caption: risk, and 29 genes with eTWAS after multiple testing correction (Bonferroni p= 8.6 × **10**)  Additional file 10: Table S9. eTWAS (T2D, FG, FI, T1D)

Genes (101): ADCY3, ADCY5, ALAS1, ANK1, AP3S2, ARL6IP4, ARPIN-AP3S2, ATP5MC1, ATXN2L, B3GALNT2, BDH2, BMP8A, BTAF1, BTN2A2, C1QTNF6, C2CD4B, CAMK1D, CARD9, CCDC92, CD101, CDK2AP1, CEP68, CRHR1, CTBP1, CTRB2, CTSH, DCLRE1B, DEUP1, DGKB, DNLZ, EFCAB13, EIF3M, ERO1B, ESYT1, FAM234A, FOXA2, FOXN3, FUT2, G6PC2, GLP1R, GPN1, GPSM1, GRB10, GSDMB, GTPBP10, HAUS6, HERC1, HMG20A, IGF2BP2, INPP5B, ITGB8, KANSL1, KIF9, KLHL42, KRTCAP3, LINC02210-CRHR1, LMO1, MADD, MAMSTR, MAN2C1, MBNL1, MPHOSPH9, NDUFAF6, NFX1, NHSL1, NPEPL1, NT5DC2, PAM, PCBD1, PHC1, PLEKHA1, PLEKHM1, PPIP5K2, PTGFRN, PTPRJ, RASGRF1, RGS14, RGS17, RGS19, RNF6, RPL8, SCAMP3, SLC12A8, SLC2A1, SLC39A13, SMCO4, SNAPC4, SNX11, ST6GAL1, ST7L, STARD10, STEAP2, TLCD3A, TMEM45A, UBE2E2, VSNL1, WARS1, WDR82, ZNF277, ZNF34, ZNF664
Column: 13059_2022_2757_MOESM13_ESM.xlsx-This_study-Gene
Caption: exclusively detected in non-endocrine cells after analysis of single cell RNA-seq datasets (Additional file **13**)  Additional file 13: Table S12. scRNA expression of nominated genes for all traits

Genes (46): ABCB9, ADCY5, ADRA2A, ALDOA, AP3S2, ARPIN-AP3S2, CAMK1D, CCDC92, CEP68, CTNNAL1, CTTNBP2, DEUP1, DGKB, EIF3C, FADS1, FAM234A, GCDH, GPSM1, GRB10, GRB14, HAUS6, HMG20A, HMGB1, IFT38, IGF2BP2, ITGB6, JADE2, KIFC2, KLHL42, LTBP3, MADD, MARK3, NKX6-3, PDE8B, PLEKHA1, RFT1, RNF6, SCD5, SIX3, SLC12A8, SLC7A7, STARD10, TCF7L2, UBE2E2, WARS1, WWP2
Column: 13059_2022_2757_MOESM13_ESM.xlsx-InsPIRE-Gene
Caption: exclusively detected in non-endocrine cells after analysis of single cell RNA-seq datasets (Additional file **13**)  Additional file 13: Table S12. scRNA expression of nominated genes for all traits

Genes (9): AP3S2, CCDC92, CTBP1, CTRB2, EIF3M, KIF9, MAN2C1, MPHOSPH9, RPL8
Column: 13059_2022_2757_MOESM7_ESM.xlsx-T2D-ColocalizingGene
Caption: (n = 403) [1] or glycemic traits (fasting glycemia, FG/fasting insulin, FI) (n = 2**7**)  Additional file 7: Table S6. sQTL colocalizations with gwas-pw (T2D/FG/T1D)

Genes (6): EFCAB13, FOXA2, G6PC2, GTPBP10, LMO1, WARS1
Column: 13059_2022_2757_MOESM7_ESM.xlsx-FG-ColocalizingGene
Caption: (n = 403) [1] or glycemic traits (fasting glycemia, FG/fasting insulin, FI) (n = 2**7**)  Additional file 7: Table S6. sQTL colocalizations with gwas-pw (T2D/FG/T1D)

Genes (8): ATXN2L, CRHR1, CTRB2, CTSH, GSDMB, ITGB8, LINC02210-CRHR1, PLEKHM1
Column: 13059_2022_2757_MOESM7_ESM.xlsx-T1D-ColocalizingGene
Caption: (n = 403) [1] or glycemic traits (fasting glycemia, FG/fasting insulin, FI) (n = 2**7**)  Additional file 7: Table S6. sQTL colocalizations with gwas-pw (T2D/FG/T1D)

Genes (24): ANK1, AP3S2, ARL6IP4, ATP5MC1, BTAF1, CCDC92, CTRB2, EIF3M, ERO1B, GPSM1, HERC1, KRTCAP3, MAN2C1, MPHOSPH9, NHSL1, PAM, PPIP5K2, RPL8, SCAMP3, SNX11, STARD10, TLCD3A, ZNF277, ZNF664
Column: 13059_2022_2757_MOESM9_ESM.xlsx-T2D-GeneSymbol
Caption: This identified 27 genes (42 splicing events) showing significant sTWAS with T2D risk, and 2**9**  Additional file 9: Table S8. sTWAS (T2D, FG, FI, T1D)

Genes (14): EFCAB13, G6PC2, GLP1R, GPN1, GPSM1, GRB10, MBNL1, NDUFAF6, PTPRJ, SLC39A13, SNAPC4, STARD10, STEAP2, WARS1
Column: 13059_2022_2757_MOESM9_ESM.xlsx-FG-GeneSymbol
Caption: This identified 27 genes (42 splicing events) showing significant sTWAS with T2D risk, and 2**9**  Additional file 9: Table S8. sTWAS (T2D, FG, FI, T1D)

Genes (14): ATXN2L, C1QTNF6, CTRB2, CTSH, DCLRE1B, ESYT1, GSDMB, INPP5B, ITGB8, KANSL1, LINC02210-CRHR1, PHC1, PLEKHM1, ST7L
Column: 13059_2022_2757_MOESM9_ESM.xlsx-T1D-GeneSymbol
Caption: This identified 27 genes (42 splicing events) showing significant sTWAS with T2D risk, and 2**9**  Additional file 9: Table S8. sTWAS (T2D, FG, FI, T1D)

Genes (42): ADCY5, ANK1, AP3S2, BCAR1, BOP1, CEP68, DGKB, FAM234A, GCKR, GNAS, GNG4, GPSM1, HAUS6, HMG20A, HMGA1, IGF2BP2, KIF9, KLHL42, MACF1, MAP3K11, MPHOSPH9, MTNR1B, PAM, PCBD1, PCGF3, PKLR, PLEKHA1, PTGFRN, PTPN9, QSER1, RNF6, SLC12A8, SLC9B1, ST6GAL1, TCEA2, TTLL6, UBE2E2, USP3, VEGFA, VPS53, ZBED3, ZNF664
Column: 13059_2022_2757_MOESM11_ESM.xlsx-Sheet1-Unnamed_1
Caption: relative to the largest islet eQTL analysis so far [12] (Fig. 3e, Additional file **11**)  Additional file 11: Table S10. T2D loci with target genes nominated in this study and comparison with InsPIRE

Genes (8): CCDC92, CTBP1, CTRB2, EIF3M, KIF9, MAN2C1, MPHOSPH9, RPL8
Column: 13059_2022_2757_MOESM11_ESM.xlsx-Sheet1-Alternative_splicing_in_human_islets

Genes (13): ATP5MC1, BTAF1, CTRB2, EIF3M, GPSM1, KRTCAP3, MAN2C1, NPEPL1, PPIP5K2, RPL8, SCAMP3, STARD10, TLCD3A
Column: 13059_2022_2757_MOESM11_ESM.xlsx-Sheet1-Unnamed_9

Genes (14): ANK1, ATP5MC1, BTAF1, CTRB2, EIF3M, GPSM1, HERC1, KRTCAP3, MAN2C1, PAM, RPL8, SCAMP3, STARD10, TLCD3A
Column: 13059_2022_2757_MOESM11_ESM.xlsx-Sheet1-Unnamed_11

Genes (17): ADCY5, B3GALNT2, BDH2, C2CD4B, CAMK1D, CEP68, HAUS6, HMG20A, IGF2BP2, KLHL42, PLEKHA1, RNF6, RPL8, SLC12A8, ST6GAL1, STARD10, UBE2E2
Column: 13059_2022_2757_MOESM11_ESM.xlsx-Sheet1-Gene_expression_in_human_islets

Genes (16): ADCY5, C2CD4B, CAMK1D, CD101, DGKB, FAM234A, HAUS6, HMG20A, KLHL42, PCBD1, RGS19, SLC12A8, SMCO4, ST6GAL1, STARD10, UBE2E2
Column: 13059_2022_2757_MOESM11_ESM.xlsx-Sheet1-Unnamed_14

Genes (21): ADCY5, BDH2, BMP8A, C2CD4B, CAMK1D, CD101, CDK2AP1, DGKB, FAM234A, HAUS6, HMG20A, KLHL42, PCBD1, RGS19, RNF6, SLC12A8, SMCO4, ST6GAL1, STARD10, UBE2E2, ZNF34
Column: 13059_2022_2757_MOESM11_ESM.xlsx-Sheet1-Unnamed_16

Genes (21): ABCB9, ADCY5, CAMK1D, CCDC92, CEP68, DEUP1, DGKB, FAM234A, GPSM1, HAUS6, HMG20A, IGF2BP2, KIFC2, KLHL42, LTBP3, PDE8B, PLEKHA1, RNF6, SLC12A8, STARD10, UBE2E2
Column: 13059_2022_2757_MOESM11_ESM.xlsx-Sheet1-Other_eQTL_studies_in_human_islets

Paper: PMC9479353
